Paper: PMC9526277
Source: Rummagene, which extracts columns of genes from supplementary tables. Genes are given as human symbols even where the study used another organism, and not in the table's order.

Column: 11556_2022_Article_304.nxml--Training-associated_gene
Caption: for association with low grip strength/weakness phenotype in females, and identified 26 genes (Table **3**)  SNPs in skeletal muscle eQTLs associated with training-responsive genes and handgrip strengthHSPG2CYP4B1HIBCHRFTN2DGKDSCAPNOA1DHFRNQO2NOTCH4CSGALNACT1ANK1COL15A1TRPT1FZD4CEP57STX2TMTC1RCBTB2PPP1R15AACSS1GSSACSS2JPH2MICAL3MAPK12
Genes (26): HIBCH, ANK1, ACSS1, GSS, TRPT1, MAPK12, JPH2, MICAL3, RCBTB2, CSGALNACT1, TMTC1, COL15A1, FZD4, RFTN2, NOTCH4, STX2, HSPG2, SCAP, PPP1R15A, DHFR, NQO2, CYP4B1, NOA1, ACSS2, CEP57, DGKD
